Paper: PMC5405216
Source: Rummagene, which extracts columns of genes from supplementary tables. Genes are given as human symbols even where the study used another organism, and not in the table's order.

Column: main.nxml--Gene
Caption: Gene level callability indicated only minor deficits or differences in coverage between cohorts (Online **Table 2**)  Overview of Pathogenic and Likely Pathogenic Variants in SADS CohortKCNH2KCNQ1CACNA1CRYR2SCN5ASCN1BTTNPLNPKP2MYH7
Genes (10): SCN5A, RYR2, PLN, KCNQ1, TTN, KCNH2, MYH7, CACNA1C, SCN1B, PKP2
